Gene lists read by software from the paper's tables and supplementary files (Rummagene). Names were converted to human gene symbols, whatever the organism studied; row order is not kept.

Genes (11): PSTPIP2 CPEB3 RALB RNF148 CSAD APH1B ABHD14B FBLN2 HOXB13 SLC71A2 JAM3
Column: mmr-14-04-3052.nxml--Biomarker
Caption: a total of 11 biomarkers were obtained, including APH1B, JAM3, FBLN2, CSAD and PSTPIP2 (**Table III**)  Biomarkers screened using the recursive feature elimination algorithmAPH1BHIATL1JAM3HOXB13FBLN2RNF148RALBCPEB3ABHD14BCSADPSTPIP2

Paper: PMC5042771
